Paper: PMC13588265
Gene lists read by software from the paper's tables and supplementary files (Rummagene). Names were converted to human gene symbols, whatever the organism studied; row order is not kept.

Column: NIHMS2200362-supplement-7.csv--UCSC_RefGene_Name
Genes (38): TRPS1, RBFOX3, PNMA8B, PHF13, DRAXIN, FRMPD1, KIF14, MUC12, ACTR5, KIF26B, FOXK1, KCNA2, ALS2, MAST1, ZNF428, EXT1, BNIP3L, GLI2, MCM6, PJA2, ANKLE2, ADARB2, ANKRD34A, ATP1A4, ZFAND3, IGSF8, PDE1C, VAX2, ZDHHC11, SIRT7, LIPJ, MGAT5, CFAP107, ENDOG, MTG1, IQGAP2, WDFY2, FHAD1

Column: NIHMS2200362-supplement-9.csv--UCSC_RefGene_Name
Genes (37): IGLON5, MAP6D1, NTS, HECA, KRR1, SAG, MACROD2, COL5A1, CDC40, IGSF22, FRYL, PHF13, CTCF, DDX24, RGCC, SPIRE2, ESRRB, KCNB2, CDHR2, HEXB, SPIDR, TRAM2, DENND2A, FCER1A, C19orf25, INPP5E, TXK, PRR12, CCDC92, BIRC6, PLIN4, F12, B4GALNT4, PLEKHA1, IFT140, EPB41L3, FAM53B

Column: NIHMS2200362-supplement-27.xlsx-Table_S2_Overlapped_FDR_DMR-Unnamed_9
Genes (96): SLC39A4, POU5F1, MMP9, SEPTIN8, CPLX1, RFTN2, FMOD, POMC, PPP1R27, ZNF300, SLC5A1, LRRC14B, VAX2, PGBD5, B4GALNT4, GIPC2, ITGAM, OPRK1, CRLF1, FURIN, FBXO2, OGDHL, CCN1, WAC, ADRB1, FIBIN, FAM8A1, ZFAND4, GRK2, ACACB, CCDC125, LCK, DPH7, RETREG1, LRP1, PDHA1, NUDT12, TNNT1, ELK3, SDK1, KLHL40, DIP2C, AKT1, ARFGAP1, CDH2, HLA-DQB2, TIPRL, CCDC28B, VPS26C, FAM110A, SMG6, DEF8, IL17C, ZBTB22, ANKMY1, BTNL2, NCR1, ZSCAN10, CDX1, ZC3H12D, SLC17A8, PNLDC1, ACOT7, TGFBI, GSDMD, ARHGEF10, SLFN12, RUNX3, SH3RF3, CLEC4G, CELF1, ISM1, KIF26B, PLA2G1B, CEP135, ZDHHC11, SLC2A8, OXT, DUSP19, PCDHGA1, SFRP2, IMP4, MARVELD2, LRRC27, LCP1, TRIM15, ANKRD39, NUCLEOLIN, LRRC59, EPM2AIP1, VAMP5, CCDC68, CLSTN1, VARS1, BAIAP3, VWA5B1
